Paper: PMC9747908
Gene lists read by software from the paper's tables and supplementary files (Rummagene). Names were converted to human gene symbols, whatever the organism studied; row order is not kept.

Column: 41419_2022_5479_MOESM1_ESM.doc-1-Name
Caption: terms: cell chemotaxis, extracellular structure organization and extracellular matrix organization (Fig. 1C, Supplementary Fig. **S1A**)  supplement table
Genes (18): ALKBH5, CCL2, CXCL8, FTO, GAPDH, IGF2BP2, IL6, MMP1, MMP13, MMP2, MMP3, MMP9, MYO1C, SMAD9, SMOC2, SOX4, YTHDF2, YTHDF3

Column: 41419_2022_5479_MOESM1_ESM.doc-2-SMOC2
Caption: terms: cell chemotaxis, extracellular structure organization and extracellular matrix organization (Fig. 1C, Supplementary Fig. **S1A**)  supplement table
Genes (5): ALKBH5, MYO1C, SOX4, YTHDF2, YTHDF3
